Source: Rummagene, which extracts columns of genes from supplementary tables. Genes are given as human symbols even where the study used another organism, and not in the table's order.

Genes (6): TFRC, PLK1, LAMC1, TYMS, TNFSF14, TSSK6
Column: fimmu-16-1604154.nxml-Table_2-Gene; fimmu-16-1604154.nxml-Table_3-Exposure; Table1.xlsx-S3-Supplementary_Table_3_Detailed_primer_sequences; Table1.xlsx-S5-Supplementary_Table_5_Pleiotropy_and_heterogeneity_test_of_the_MR_analysis_of_rectal_cancer; Table1.xlsx-S6-Supplementary_Table_6_Pleiotropy_and_heterogeneity_test_of_the_MR_analysis_of_colon_cancer

Genes (2478): FCGR1A, ADAMTS1, RAMP1, DSTYK, CD300LF, GALC, SIRT2, GPR85, CDK10, PLBD1, FCRL5, KLHL23, S1PR1, LRRC4, CFH, HLA-DPB1, PIK3CD, BACE2, HDAC4, LILRA4, SLK, COMT, COL4A3, CDK14, PAM, ABCC10, PCSK7, PPID, MGMT, CHEK1, NTN1, MMP19, HNMT, ALDH5A1, UGT2B11, CACNB3, ADAMTS13, FGF17, PRSS53, SLC29A3, CD7, KLHL25, TSPO, TUBB, RTN3, IDE, F12, SLC29A2, IL16, LGALS3, VCP, CPA3, UBA6, TUBA1A, ADM, TGFBI, SCN2B, NPPA, SRGN, RYR2, P2RY13, GRIN3A, LCN8, ABHD12, MMP24, UPP1, NEK10, BPI, COL9A3, CHSY1, SLC12A3, PIGT, ITGA1, LAMB3, COPA, CD79B, BTLA, TNFRSF1A, CCL8, CALM3, C1QTNF6, SF3B3, GGT7, COL19A1, KIR3DL2, PNP, NPC1, ABCB8, MMP25, PDGFA, AIMP1, EMID1, KCNK5, LRRK1, REV3L, FCN1, THBS4, TNKS2, AXL, ACVR2B, PDCD4, TRPV4, CCL4L2, METAP2, GPR141, FZD3, ERBB3, SERPING1, SERPINB2, NAGLU, S100B, ABCA3, MKNK2, GBA1, PSAP, SIK2, GRIK1, VIT, SLC22A15, KDSR, PDGFB, STK24, PTGES, DHRS7B, RANBP2, CD180, RPS6KA2, NBL1, NGFR, COXFA4, KCNK7, COL26A1, DHRS7, RELT, BST1, RIPK3, KCNH8, PROZ, AURKC, CYP11A1, SLC7A8, CLEC3B, CDC42BPA, C5, KBTBD2, EIF4A1, HLA-G, ATF1, ABCB1, EIF4H, ECM1, ITPR2, TESK1, KLHL28, UGT8, SNRK, GRK3, HSD3B7, P3H1, RRM2B, NMB, HTT, IMPA2, POR, GAK, IMPG2, ANXA1, CCL25, TIE1, CHRNA2, MGAM, CHRNA10, UCHL1, CD14, AHCY, FURIN, PLA2G15, TUBA4A, DMPK, CACNG8, H3C6, GPA33, ST3GAL1, HLA-DQA2, PRKD1, GFPT1, IGF2R, CD247, SLC3A2, MAP3K1, CHI3L1, MAP3K9, TGM2, HLA-DPA1, TEC, PZP, SENP6, TPSD1, UMPS, KCNJ11, BICD1, CR1, GPR20, FSTL4, NRBP1, NR4A2, FLT1, CD1C, IRAK3, RPS6KL1, ECRG4, GMNN, DAPK1, GFM2, NCAM1, PDE6G, COL4A2, TNFRSF11A, CPAMD8, CPXM1, PMEL, IL21R, TNKS, RAB35, MUC6, KLHL20, TNFSF13, PRSS3, SELENOP, H4C16, HSD17B1, THSD1, GYPC, CYP2J2, IL15RA, SRPK1, NODAL, SCP2, PSEN2, ST14, ADAMTS6, ULBP2, SLC1A3, MGST1, VEGFA, MAPK11, MLYCD, CRELD2, DDR1, PTK2B, NUP210, EHMT2, ALOX5AP, SLC29A1, LTBR, RTN4RL1, COL10A1, HLA-DRB1, MASP2, TMEM123, CDKL1, PTX3, IL10, KDM4A, CACNA2D3, CSF1R, ITGA10, FLT3LG, ITGAV, PLBD2, SLC40A1, BRSK1, MAPK7, CTSA, KCNH2, FBLN7, TGFB2, SLAMF8, NR1I3, MGLL, CYP2S1, S1PR5, PGD, OXSR1, TNFRSF21, LTA, CXCR4, EIF2AK3, PDGFD, KCNN3, NDFIP1, GRK6, DNASE1L3, NRXN1, PTGER4, SLC18A1, MAP3K6, CD44, GLUL, JAK1, VDR, PIP4K2C, NOTCH4, DHODH, QPCT, NENF, PGF, TUBB4A, CHRFAM7A, TPSAB1, CYP4F2, H3C4, PPIE, RHD, PRKD3, HMGCR, COL17A1, F2RL3, ICAM1, DNAJB11, MGST3, CASP2, H3-3B, ANKK1, XCL1, CASP1, PCSK6, MAPK3, FCGRT, DERL1, PF4, HDAC11, GSTA4, DDO, SERPINB6, CCR5, ADAMDEC1, EPHX1, WNT10A, HLA-B, COL6A1, DNPEP, NAT1, GALNT2, PDE6B, COL8A2, POGLUT1, HPX, KLRC2, QSOX1, ROR1, CX3CR1, P2RY1, ULK2, CACNA1A, MARK4, WDR1, FCRL2, MFAP1, MAP3K4, ACTN4, P2RY14, PPIA, HTRA1, ZP3, GGH, PTP4A1, MLX, CHST8, ADORA1, ADGRG3, FCRL6, ACVRL1, GRIK4, TGFA, LGALS3BP, CCND3, FAM3C, FCGR2C, LILRB5, GPR15, SCN9A, CAMK1D, UGGT1, F13A1, KLHL24, LYG1, GZMA, CILP, CBLN3, HGF, PLA2G4A, HABP4, CXCL10, HILPDA, BGLAP, CD8A, KIR2DL3, ASIC1, COL5A3, SCD5, TFF3, PKD2L1, OLFML2A, NOD1, PTGER2, AEBP1, ADA, ENGASE, TAOK3, NOD2, KLHL36, AGPAT2, ACRBP, SLC12A6, MYO3B, TTN, TGM1, ADRA2A, SERPINB1, ABHD16A, PROK2, MAK, C4BPB, ROCK1, TNFSF14, NEK1, FASN, IL1RN, MMP28, KLK14, DHCR7, PLEK, PIM1, LCAT, PMP22, IARS1, DHRS3, PSMB10, IL31RA, MANF, PI3, VEGFB, CCR3, HDAC1, PPIL2, FAS, SLC27A1, GAS6, CNTNAP3, ANPEP, PTPN2, FKTN, DUSP3, TNF, MAP3K11, SLC12A7, CSNK1G2, TLR9, KIR2DL4, PDGFC, TM2D1, CST7, PEAK1, CD38, LIPA, POLE, CRISP2, ADK, GRIK3, LRRN1, DNASE1, PTPN22, L3MBTL1, KCNC3, LDHA, COL7A1, PIP5K1A, TOR2A, NAE1, ICOS, PIK3R1, COL4A4, ADAM23, TLK1, ULK1, LGR4, ATP1B1, NUCB2, WEE1, IFNL1, SIGLEC12, SLC67A1, CD36, NR2C2, PLK3, CDK8, TXNDC12, MASTL, DYRK1B, COL24A1, BRD2, TUBD1, GGT1, BCL2, MUC1, UTS2, KCNMA1, MMRN1, MTAP, IL2RB, PROCR, DHRS13, GPBAR1, GSTP1, ITGA6, NAGA, KLKB1, TNXB, OVCH1, FMO5, HIPK3, PARP4, TRPV6, CXCL8, RNLS, CLCN2, FPR1, NAMPT, SCN4A, FKBP4, MSR1, CLU, SGK3, SLAMF7, BTD, SIAE, JAML, MPZ, SLC6A6, ALPL, HTR6, KYNU, CATSPER2, LAMC1, LACTB, CALU, FKBP1A, RPS6KA1, CCND1, COL5A2, PTPRA, RXFP2, SCGB3A1, PLA2G6, GALK1, PRKCSH, BMP6, LDHB, LTF, CCRL2, MERTK, CD47, KCNB1, GPR162, TNFSF10, FAT4, SPINT2, IL10RB, JAK3, HSPA1B, CD81, PSENEN, TNFRSF13B, APOM, LRRN3, CTDSP1, MC1R, NCOA3, ITGA3, GSTO2, CTSK, KCNK6, ADM2, RLN1, OLFML1, CNP, EPHA1, CRY2, CD28, PRCP, IGFBP7, XBP1, NR1H2, TAS1R3, KLHL22, AGGF1, FKBP1B, WNT11, SLC2A5, IL6R, H1-4, PPOX, AQP1, SEMA3A, ITGB7, NEGR1, SLC28A3, IL17D, PINK1, CDK18, SERPINB8, EIF2AK2, CHI3L2, PTPN11, PDE3B, CXCR5, DNMT3B, B2M, MPZL3, NFKBIA, IGSF8, NUCB1, KAT2B, KDM4C, CHL1, PLGLB2, PLAUR, ADGRG1, CXCL1, CNGA4, SLC22A14, SPHK1, CAPZA2, MMP17, GDF11, TGFBR3, FGR, ULK4, ALOX15B, CHST12, DAPK2, VAMP1, APOA2, SULT1A2, FBN2, AGER, PDE5A, SELENOS, CASP3, MAPK1, ITGA5, VIPR1, CD200, TPCN2, SAMD1, PARP2, PARM1, ANGPT4, GYPB, STK38L, CSNK1A1, SRPK2, GPR161, TRPM7, SIK3, BMP4, PTPN13, ADAMTS10, CREG1, KEAP1, CD3G, MAP3K10, MARK3, PTPRS, PPP1CA, SMC3, SLC5A6, CYP27A1, STAT1, CXCL9, P2RY2, LIG1, CCR10, PTGFRN, YWHAG, LILRA5, SERPINI1, SLC1A7, TCN2, CSF2RB, EMILIN2, PIN1, NCSTN, EFNA1, CD59, TNFRSF10D, KCNC4, H4C8, TFRC, SORD, PODN, CTSD, HS3ST1, ACP1, TK2, SOD1, LMTK2, PPT1, KLHL32, PAK1, HLA-C, MAP4K4, SLC9A1, RPS6KB2, FLRT1, TK1, SEMG1, TTL, CDK19, CD1A, PSPN, PPIL3, IGLL1, LYPD5, SLC41A2, LEP, TESK2, NTSR1, ATP2A2, MCOLN3, C1QA, APOL1, CRTAP, RPS6KB1, LRRC4B, PKD2L2, PPP3CA, CDK2, SEMA6B, SCN3A, SEMA3C, LILRA1, EREG, SPINK2, PTAFR, MMP9, GSTZ1, CD164, REG4, STK40, TNFRSF9, GRIN3B, IVNS1ABP, RSPO4, CHIT1, ABCG2, PRKCA, PROS1, TLR5, PSMA2, TOP2B, APAF1, TEX101, PCSK5, TARS1, CD226, RIOK3, TUBB1, PAK2, RNASE6, STK33, TM4SF1, CTNNB1, ENC1, PVR, AMPD3, SPON2, GUSB, ANGPT2, KLHL12, MINK1, GSK3B, SIK1, IGFBP4, CEL, HEXA, ATP2A3, BRSK2, AKT3, EGLN1, SLC6A13, KCNK13, POLD1, DGAT1, PIM3, THBS2, PSMB8, OGA, ADAM17, PIK3CG, EGF, FER, CASP6, KCNA3, CST3, MATN2, SCN5A, UGT2B17, TRPM2, CDK3, YES1, CD302, PSMA6, DHRS9, CSK, ENDOU, ISG15, GPX1, LTB, VCAM1, CFD, GPR135, KCNH3, IL18RAP, SELL, IL1B, CAMK4, SGK2, P2RX7, DHRS4, CD58, ITGA7, PRKCB, CD6, TUBB2B, GFOD2, TNFRSF1B, LRPAP1, GPR153, CA2, SLC2A4, ENTPD1, DPP8, GPX3, BRPF3, SEMA4B, HPSE, SEMA4D, TEX14, PTPN12, PSMA4, LYZ, DPEP2, RPS6KA5, KBTBD7, SLAMF6, CSF3R, ATR, ERAP1, TSPEAR, S1PR3, TOP1MT, ACLY, MMP1, ITGAE, FBP1, IL7, TAPBPL, CDK20, TPCN1, PSMB1, APH1A, PDE8A, CD207, ERO1A, GAA, TMIGD2, TBXA2R, EPHB4, AKR1C3, COL5A1, IL24, FCGR3A, LIPM, AURKA, HSP90AB1, TMED10, ADAM9, OXER1, H4C12, SULT2B1, ALDH3A2, CHRNE, CD72, MFGE8, GUCY2D, SFRP2, TSSK4, IFNAR1, NPTX2, PRSS36, RET, SLC9A3, EXTL2, TAC4, HCAR2, CLEC11A, PREP, KLHL9, MAP2K2, LARS1, ACP6, ST3GAL3, CD109, DCPS, SLC7A5, GNLY, PLK2, TYMP, CTSW, SLC6A16, PDE7A, CETP, PHOSPHO1, CASP7, GPX4, EGLN2, APH1B, IL17RC, ATP7B, MGST2, TRPC3, CYTL1, TPO, PTPRB, PLK1, ACVR1B, EDN1, NCR1, SBK1, LGALS1, GPR68, CD200R1, NELL2, NFKB1, CACNA1H, KCNJ10, PRKCQ, RNASE2, CDH1, DYRK2, CBR3, SLC5A11, ACVR1, LGR6, DST, PPWD1, LPAR2, MAPK6, DKK3, CYP2D6, SMPDL3B, TMED9, H4C5, CDK4, NID1, KLRB1, PRG4, TAC3, PIK3C2A, MAG, SCARB1, PRNP, FNTB, RTN4, HSPH1, CACNA2D4, ATP1B2, CHGB, NOS3, LGALS9, WDR5, MBTPS1, PTK6, BPHL, SCNN1A, XCL2, PRKCI, ACACB, SPP1, TRPV5, SLC12A1, ITIH3, GDF10, LOX, SRD5A1, CCL23, MMP15, BMP8A, FCER1A, EP300, CHST13, TNFRSF10C, CCR8, BCL2L2, ATM, PTGDR, STAT3, ULK3, PON2, APOBEC3G, CRHR2, ALDH9A1, HDAC7, TXNRD1, ADAMTS5, CTBS, HPD, WNT7A, TXNRD3, NETO2, TNFSF4, CSNK1D, CD27, RIOK1, LPL, DEFA4, INSR, THBS1, IL6ST, ODC1, IDO1, IL1RAP, KIF11, FKRP, FKBP2, KCNA6, DGCR6, FES, CD151, COCH, MELTF, KLHL8, ACVR1C, CILK1, GZMB, S100A9, RELA, KLHL29, TNNC1, KCNT1, ADGRE2, KCNJ15, STK11, FXYD2, UCHL3, CDK13, DNMT3A, GUCY1A1, LRRC17, SIRT3, MCOLN1, LIMK1, TNFRSF13C, CASP8, IFIT1, ITGB5, ANTXR2, IL11RA, CXCR1, PKN3, COL4A1, BTN3A2, KARS1, ECE1, ACKR1, RBBP9, NR2F6, PPIG, RNASET2, DAG1, MAP3K14, COL23A1, UQCC3, THRA, RYR1, SLPI, GPR84, LIPC, PLXNB1, ADGRL1, TWSG1, H1-2, NECTIN3, NUP62, CELSR1, TRAP1, ENPP3, BTN3A1, PIK3C3, RNPEP, ITM2B, OCLN, AHR, CACNA1I, DEAF1, CD160, CDC42BPB, COL15A1, MAST3, CASP9, CSF1, ALCAM, LMTK1, GLP1R, SERPINF1, DBH, UBA2, EPHB6, STK36, RAD51, POLB, SERPINB9, LTB4R2, CD8B, PASK, BMP2, ALOX5, GLO1, AURKB, CSNK2A2, MMEL1, USP7, STK17A, P2RX4, FDPS, COL6A2, PDZD2, GCLC, ADAMTS8, ADAMTS2, PRPF4, ITIH2, SLC6A12, CBR1, HLA-DRB5, SIGLEC9, TGM3, IGF2, ADAMTS4, PGLYRP1, HCAR1, MDM2, GRK5, CTSC, IL18, CXCL5, GSTCD, LY86, STK17B, VAMP2, KCNS1, CYP2R1, KSR1, GPR75, TSHR, APEX1, PKN1, IL12RB2, LILRB2, SDR42E1, TF, HTRA3, EPHA10, CHEK2, PRRT3, FPGS, S1PR4, UPK3A, BMP2K, CCL3L3, KCNK17, CNDP1, CYSLTR2, ADGRE3, LRP8, NAAA, SGSH, WNT5B, KBTBD8, IL17RE, RORA, C4A, COL1A1, FCGR2B, PRLR, AGA, AKR1C2, NEK6, MR1, IL6, SULT1B1, ITGAX, IL20RB, ARNT, ADAM12, CD1E, FBN1, SLC5A10, PSMB4, SLC12A2, NEU1, ORM2, MSLN, TFPI, GUCY2C, XYLT1, ATP2C1, PLIN2, PRMT3, HSPB1, BTN3A3, CYP4F22, MAP4K2, C1QC, TNFSF13B, BRCA1, TXNRD2, MIF, EFTUD2, CLEC10A, PXDN, PLA2G2C, EPHA4, ICMT, RIOK2, RGS12, VRK2, COL13A1, SOAT1, PPARA, HAPLN3, SCRG1, DUT, ITPR1, TCN1, LAP3, BIRC5, MCL1, OVGP1, PRKD2, IFI30, CD96, NOTCH1, ITGAD, VN1R1, TRPM4, RASGRP3, CD68, TBK1, NR3C1, NEK8, LPAR3, HDGF, TMED1, SLC12A9, RAMP3, FNTA, CCNB1, NOG, MAN2B1, PXDNL, KCNQ5, SRD5A3, FFAR2, GPR183, PRKCD, LEFTY1, HSD17B7, PIK3CA, GP1BA, BCAT1, PTGS1, ENHO, CYP21A2, PCYOX1L, LIPH, ATIC, IL4, CXCR6, SMPD1, FOS, FPR3, GALE, VKORC1, ADAM8, ICAM2, CEACAM3, KRT8, PHKG1, DAGLB, PDE6D, VIPR2, ENTPD6, CALM1, LILRA2, CCN2, TLR6, AKT1, IKBKE, GRN, RYK, BAD, LNPEP, GPLD1, PSMB9, CCDC3, HSD17B14, PSMA7, ABAT, FCAR, CD5, HTR3B, SMAD3, TUBE1, LILRB4, PPIB, CDK11A, ALDH7A1, PF4V1, C4B, NAALAD2, H1-0, SFRP1, CAMK2G, FGL2, CPA5, SLC2A1, GZMK, LTBP2, FGF2, CD3E, CLCN1, DOT1L, CAMKK2, MLKL, PEPD, KCNJ2, XCR1, FKBP11, OPRL1, PDE4A, FBLN2, TRIB3, ALDH1B1, RPN2, KCNG1, CCNA2, ERN1, KRT18, IGLL5, TYMS, GPM6A, LTBP4, ADH5, SEMA7A, HEBP1, RTN4R, CCNH, STK3, CXCL6, FGFR2, ELOVL6, TNFSF8, MGAT4A, ANXA2, SNAP29, GSTT1, DDOST, MAP4K5, PRKCE, SELP, ADAMTSL4, S100A12, FBLN5, CYP2C8, ITGAL, FDFT1, STK10, GIPR, CXCL16, ICAM3, TULP2, GHRL, LILRB1, PRKCZ, METRN, GZMM, CD37, CHRNB2, CD63, F10, ABCC2, PTK7, SMG1, VAMP8, CAPNS1, ME1, PTGIR, CRTAM, SGK1, DCK, ST3GAL2, ALDH1A2, NECTIN1, EBPL, ADORA3, CYP4F12, RIPK2, FASLG, CD300LD, FGF9, TNFRSF8, GPR171, TPBG, PDE4B, LRRK2, CYB5R3, H3-3A, HLCS, CD300A, PTPRJ, PDE6C, GGT5, IRAK2, CTRC, NQO2, BMPR2, ATG4B, B4GALT1, EPAS1, CD164L2, SLC44A1, CD2, NOTCH2, PCOLCE, ALDH6A1, SPARC, PSEN1, MAST4, FST, TUBA1B, SLCO3A1, ITGA4, COL18A1, ESRRA, GPR160, SPX, PPIF, IL18BP, NEK4, ATP2B2, GP9, CDK7, CD52, CRB2, GPR55, EPOR, MARK2, KLHL5, IL1R1, TBXAS1, C3, ADA2, CYB5D2, CYP24A1, THNSL2, BCR, SLC24A1, SLAMF1, VASH1, TSSK6, PLD2, NEK11, FCER2, IRAK4, P2RY12, RARB, TLR4, GSTO1, HPGDS, KLHL3, KLRK1, MAP3K7, SLCO4C1, KCNQ4, SOAT2, SCGB3A2, CYP2E1, FAAH, DPP9, KLHL35, MAP2K3, GSTM1, AKR1A1, CKLF, CCND2, MFNG, GRK4, HRH1, TMEM9B, KCNE1, GYPE, KCNA2, NR1D1, CTSB, CTLA4, FKBP15, ABCA13, GNPTG, PDK1, CORIN, HLA-A, MPO, DKK2, CTSS, CALCRL, SPN, CD300C, PPME1, APOD, MINPP1, MAP4K1, UGT2B28, FGFRL1, CES2, MVD, PLA2G12A, SLC5A3, NRG1, IGSF11, AKR1C1, SLCO5A1, TLR2, LGALS8, SRM, ALOX15, HSP90AA1, CNR1, PPARD, BLK, TRPV3, ATP2B4, PPARG, GPR65, IL27, KLHL27, ATP2A1, CARM1, CDKL3, RECQL, NR1H3, SV2A, PDE1B, PDE7B, LRP1, PRR4, KIR3DL1, PROC, IL32, EDEM2, TPP1, EIF2AK1, BLM, DPP4, IFNGR1, SCGB1C1, ROCK2, CD40, CD300LB, UBE2N, CD93, TUB, ASIC3, PLOD1, CA11, VSIR, TNFRSF10A, CELSR3, PARP1, PTPRN, SLC15A2, CHRNB1, LY75, SMPDL3A, CDA, GNRH1, PTP4A2, DAPK3, GABRD, MAP2K1, MMRN2, DPP7, SYT15, TAFA1, TGFB3, TIMP2, CACNB2, S100A13, TXN, KLHL30, ENPP5, PDE8B, IL17RB, SCN8A, CA6, IL34, NISCH, BRAF, FCGR2A, FCGR3B, TG, APP, TUBB6, TRPV2, STAT6, CDH2, ABCA2, TUFT1, ST6GAL1, ESM1, NID2, CAPN2, BTNL8, DRD4, GAPDH, OXTR, PTGDS, CPM, NMUR1, ITGB2, PPIL1, PDCD1, BCL2L1, CCNT1, METAP1, OLFM4, BIRC3, SCG5, CCL4, EIF2AK4, IL7R, SLC19A1, RHCE, ERCC5, VKORC1L1, STK35, HIF1A, CD244, EDAR, HRAS, PLA2G4B, FOLR2, RB1, CRISP3, PLAA, ADORA2A, P2RY6, THBD, FGFR1, ALDH16A1, AOAH, CNGA1, KLHL17, TRIO, SUCNR1, NLRP3, MMP8, GGCX, TLR10, COL27A1, SFTPB, IGFBP6, FGFBP2, HBEGF, SLC18A2, PPAT, CISD1, MKNK1, JAK2, MBNL1, SIGLEC5, CDK11B, SERPINE1, ST3GAL4, WNT3, ITGB1, DLK1, AXIN2, LAMB2, SCD, CD48, GSTM5, MOK, SLC39A6, KLHL6, MAP2K4, KCNJ12, PSMB5, FOLR3, PSMB2, LAMA2, PCYOX1, LINGO2, SIRT1, LOXL2, INSL3, CDC7, SMPD2, CYP1B1, KHK, IL33R, SLC22A1, PDIA6, JAM3, ITGA9, ACE, GGPS1, ITIH4, PRSS1, OBSCN, FFAR3, FN1, UGCG, IL40, CSNK1G3, GSTM4, PDCD1LG2, EVI2B, TTK, NLGN2, SCNN1D, BRD3, PSMB6, IGFALS, PSMB11, IL18R1, EFNA5, DCLK2, LILRA3, HYAL3, SLC5A2, LMAN1, ANG, STYK1, ITGAM, TULP3, KMO, OPN3, CTSZ, BOLA1, CEACAM6, MAP3K3, CD1B, ATRAID, SPOCK2, CACNA2D2, ERP44, PPM1B, EEF2, GREM2, PRADC1, SLC4A1, C5AR1, RARA, NCR3, STKLD1, SIRPA, CDK9, KDM1A, KL, GRIN2D, CA8, VRK1, YARS1, NT5E, PDE9A, CES4A, GPI, SECTM1, KLHL33, STK32B, TNK2, TPMT, ITLN1, PPP5C, P4HTM, GLB1, MCOLN2, GYPA, CELSR2, MAPT, CSNK1E, GZMH, FCRL3, WNK1, MAP3K12, BMPR1A, GSTK1, EPHB1, SYK, PLA2G7, PIGK, LMCD1, TACR2, OLR1, PTPRG, TNFSF12, FLT3, CACNA1E, GNAS, AZIN1, ROR2, IGFBP2, LIPN, HCAR3, SLC47A1, PRKAA1, ABCC3, GFM1, TAF1A, CHST2, RAF1, LIMK2, CALM2, CAMK1, IL1R2, UHMK1, NAPSA, F11R, ADRB1, ABCC6, PRSS22, CDC42BPG, CCL2, CHST10, MAP3K8, MAPK8, FKBP7, STK32C, ERP29, ALOX12, UTP11, VMO1, SLC16A1, RIPK1, CDCP1, IKBKB, ALDH8A1, FARS2, FCRL1, PTGFR, TPH1, PRF1, FAM3B, CLCF1, BIRC2, GRM2, WNT10B, GH1, H6PD, KALRN, PSMB7, CDK5R1, DHFR, CD320, RIPK4, PSMG3, NR2C1, SLC11A2, TUBG2, PIK3IP1, SCPEP1, CLSTN1, CYP51A1, ABCC4, CCNE2, ABCC5, STIM2, KLHL21, NR1D2, TRPM6, CXCR2, CD22, MTOR, OLFML2B, LPAR5, IMPDH2, HCK, MAPK14, HSPG2, FCRLA, CD1D, GPR83, INHBB, ENPP2, NEK9, IL4I1, CDK12, CA4, EMC10, SERPINF2, TGFBR2, ASGR1, CRISPLD2, LGMN, CD83, KLHL2, CYP2U1, GALNT1, MYDGF, HSD17B11, MAPK9, GPX2, NOS2, CYP4V2, TNFRSF4, SLC27A4, PPIL6, COQ8A, GSTM3, HAGH, GDF7, LMTK3, ATP1B3, STK38, CTSH, GPR27, LATS2, SAE1, PLGLB1, SPEG, PLAT, ESR2, PTPRF, TYK2, MYLK, TRPV1, OPN1SW, IGFBP3, ERBIN, IL23A, ATG4C, COQ8B, SDC4, BSG, HSP90B1, PAOX, GANC, TNFAIP6, SFTPD, PAK4, GPR18, NECTIN2, NCEH1, CDC25B, MS4A1, MAP3K5, CACNA1D, CD300E, CAPN1, RLN2, SLC22A5, CCL4L1, SLC6A19, CPT1B, ALDH4A1, EIF4E, FNDC5, TRPC1, GANAB, LPAR6, PKD2, SNAP23, ADORA2B, LAG3, ACP2, KLF5, JAG1, LDLR, CPT2, SLC5A9, GSN, VSTM1, CACNG6, ANGPT1, GABBR1, THRB, CCNA1, SERPINC1, PLCG2, FGFR4, ARSA, RNASEH1, KLK1, ESAM, SLC22A16, CCR2, ABCC1, SIGLEC11, CDC25A, CGREF1, RNASE1, ARSG, HTR3A, MAP3K2, SPACA3, RCE1, TDP1, TNFRSF10B, GALNS, HCN3, LPAR1, CD33, EPHB3, FPR2, CDH13, NR6A1, GFER, AKR1B1, EHMT1, CA14, TNFAIP2, CSNK2A1, LAD1, MST1, PLXNC1, CHID1, ANGPTL6, CA13, LIPE, MCHR1, GPD2, KISS1R, CTSE, PIP5K1C, CES1, S100A8, RETN, KCNQ1, BCL2A1, PGLYRP2, DHRS1, CMKLR1, CACNB4, EGLN3, FUCA2, ITK, CDK6, ABCB4, THBS3, GSR, WFIKKN1, F5, C2, SPOCK1, DPYD, CHUK, CD46, CYP26B1, HDAC10, GLIPR1L1, ITGA2, KLHL7, CD82, SQLE, IL17RA, IL12A, HSPA5, CLK4, PDE2A, BST2, KDM1B, TRPC6, MRGPRE, FYN, NKTR, ENG, PIK3R4, PGGT1B, GDF15, BACE1, CNR2, MITF, DHFR2, HLA-DRA, HPGD, FAM20C, SIRPB1, RORC, SRC, STK39, DCT, TNFRSF25, TXK, QSOX2, ADHFE1, MPL, MAP2K5, GSTM2, COL6A3, TNFRSF14, SFRP5, CYP17A1, SIRPG, TNIK, ACP5, CCNE1, LY9, P2RX6, HMGB2, PDE6H, PIP4K2B, PRKG1, CCL3, S1PR2, C1QB, GART, PAK6, IMPA1, CD9, NEK7, ABL1, PRKG2, ACVR2A, TAB1, KCNN4, CSNK1G1, CSNK1A1L, EPHX2, MAPKAPK2, FCGBP, LEAP2, BOLA3, DHRS4L2, ERBB2, TUBA1C, SERPINE2, TUBB2A, CCR6, SIDT2, ABCA1, PTGS2, HMOX1, MYLK4, P4HA1, CR2, NAXE, LTA4H, CAT, ORM1, SLC22A31, EPHB2, PIK3CB, CCR4, MAN1B1, SLCO4A1, EDN3, HLA-DOB, P2RX5, IMPDH1, CLCN3, ACTN1, KIR2DS4, P2RX1, PARP3, CDC42, GAN, SMO, PTPN7, CD84, SLC22A17, ADRB2, CATSPER1, TGFBR1, MADCAM1, KCNG2, GPNMB, KLRC1, DYRK1A, JUN, STAT5A, VSIG2, GRK7, CR1L, CD70, BPNT1, LSS, PLTP, ABCA7, LY96, HFE, PHKG2, MAPKAPK3, RPN1, LILRA6, QDPR, IL12RB1, VWF, STK25, SIGLEC6, OMG, TREM1, EPDR1, NTNG1, CD69, MME, SLC12A4, GPC1, TNK1, LAMA5, DLD, ACACA, CHADL, RARG, PDE4D, SERPINA1, MUC16, CD209, PIK3C2B, CAPZA1, LAIR2, C1RL, ZAP70, CD248, GABRR2, IL10RA, BAMBI, TP53, IL15, PI16, GPR42, F2RL1, GBA2, PTK2, IFNG, HP, H3C2, DEFA3, SPINT1, ILK, CDKN1A, HIPK1, AKT2, RRM1, CCL28, CAMK2D, GPX7, NR3C2, MAST2, LMNA, DRAXIN, GPR3, LAMP3, BMP1, HSD17B3, SLC7A7, NR1I2, ABL2, C6orf120, GPR146, GNS, ADAMTS17, PRKCH, ALDH1A1, PTPRC, GSS, HNRNPA1, CPT1A, BCAM, CCR9, PRR29, PTH2R, ABCG1, GP5, KBTBD11, CCL3L1, PTPN1, SARAF, DYRK4, GPR25, USP47, TECTA, PPIH, ALDH3B1, CPQ, NQO1, SERPINB10, CD274, ESR1, ADAM28, FSTL1, SELPLG, ABI3BP, TTBK2, GPR17, TNFRSF19, CACNA1C, STX1A, LEPR, TSG101, ADAM10, NCOR2, CDK17, CHST11, LRG1, FSTL3, EFEMP2, MAP3K13, GPR132, CYP4B1, FAM20A, VCAN, MPI, ITGB3, PRKAB1, APOBEC3A, CD55, IFNAR2, PRSS33, LOXL3, SLC22A3, CTSF, PTGDR2, SSTR3, C4BPA, WNT16, RNASE3, LTB4R, IL4R, SSR1, SUMF1, ACP3, MAPKAPK5, AMH, COL11A2, TLR1, LCN2, ALDH2, HIPK2, FKBP9, SENP7, CCL5, COLQ, GPR35, AGRP, SFN, SLC6A20, JAM2, SIGMAR1, MATK, FMO4, POMC, MUC4, CD3D, HMGB1, PLD1, PLSCR1, SLC22A4, IFITM1, DPEP3, NEK3, CELA1, PRP4K, MMP14, PSMB3, LTBP3, FUCA1, PLAU, STK4, PCOLCE2, EGFL8, NUAK1, IGF1R, VPREB1, ALB, COL9A2, CYP46A1, PYGL, SMN2, HDAC3, AMY2B, IFNGR2, HRH4, OAS1, CRIM1, VIM, CCR1, LAMC3, PRB3, FFAR4, SHISA2, SOD2, GPR19, ITPR3, DHRS12, PDF, NRP1, TNFRSF18, CAMKK1, FGFBP3, CTSG, CD177, C8G, MANBA, CDK15, DNMT1, PIGF, PNMT, ATP1A4, SLC6A9, SNCA, AGRN, TEK, ATP2C2, F7, CYP4F3, TIMP3, NMT1, SDC2, HKDC1, CAD, VCL, BMP8B, KLHL26, CD86, KIR2DL1, SIGLEC7, RXRA, ELANE, SULT1A1, KLRD1, TNFRSF17, F2R, ATRN, IK, HTRA4, MGP, PDIA3, IL2RA, ICOSLG, TKT, CD53, ENPP1, DMKN, FLT4, DAGLA, STAT5B, CD101, SIGLEC10, LYN, LAIR1, CD34, KLHL18, MAPK13, CD4, TLR3, AMD1, GCK, PRTN3, NUAK2, MMP11, GDF9, WNK2, CCR7, RPS6KA4, GPC2
Column: Table1.xlsx-S2-Supplementary_Table_2_Instrumental_variables_for_druggable_genes

Genes (47): MERTK, NDFIP1, CD1A, F13A1, C4B, TNFRSF25, C4A, PLK1, TESK2, TRPC6, BMP4, TNFSF14, CYP21A2, TYMS, IK, SCP2, FAAH, LAMC1, TSPO, TSSK6, FKBP1A, ACTN4, CDC42, PTPN11, CTSF, ERO1A, LSS, PNMT, MAP2K5, TFRC, CAMKK2, OPN3, EPHB1, BTN3A2, ITIH4, GGT7, FGFRL1, PLA2G4B, HSP90AA1, UGT2B17, IL33R, CXCR2, CXCR1, CTSC, HLA-DRB5, CCNE1, IL18RAP
Column: Table1.xlsx-S4-Supplementary_Table_4_Results_of_significant_genes_in_the_discovery_cohort_of_CRC; Table1.xlsx-S4-Unnamed_2

Paper: PMC12149120
